Paper: PMC11658277
Gene lists read by software from the paper's tables and supplementary files (Rummagene). Names were converted to human gene symbols, whatever the organism studied; row order is not kept.

Column: v1.xml-Table_1-Name
Genes (11): SLC39A1, SLC39A10, SLC39A11, SLC39A12, SLC39A13, SLC39A14, SLC39A5, SLC39A6, SLC39A7, SLC39A8, SLC39A9
